Gene lists read by software from the paper's tables and supplementary files (Rummagene). Names were converted to human gene symbols, whatever the organism studied; row order is not kept.

Genes (2447): ABCA1, ABCA12, ABCA13, ABCA2, ABCA8, ABCB1, ABCB11, ABCC2, ABCC6, ABCC9, ABCD3, ABCD4, ABCE1, ABCG2, ABHD14A, ABHD14B, ABLIM2, ABTB3, ACACB, ACADSB, ACAP1, ACKR3, ACO1, ACOD1, ACP3, ACP6, ACSL1, ACSM6, ACTMAP, ACTN3, ACTN4, ACTR3B, ADA2, ADAM15, ADAM29, ADAM32, ADAMDEC1, ADAMTS10, ADAMTS12, ADAMTS13, ADAMTS16, ADAMTS17, ADAMTS18, ADAMTS20, ADAMTS4, ADAMTS6, ADAMTS7, ADAMTS9, ADAMTSL2, ADAMTSL3, ADAMTSL4, ADAR, ADCY2, ADCY5, ADCY7, ADCY9, ADCYAP1R1, ADGB, ADGRA2, ADGRF5, ADGRG2, ADGRL1, ADGRL2, ADGRL4, ADGRV1, ADH5, ADK, ADORA3, ADSL, ADSS2, AEBP1, AFAP1, AFF2, AFF4, AFMID, AGAP1, AGBL2, AGO1, AGO3, AHCTF1, AHCYL1, AHDC1, AHNAK2, AHRR, AIRE, AK9, AKAP11, AKAP3, AKAP7, AKAP9, AKNA, AKNAD1, AKT1S1, ALDH2, ALDH3B2, ALDH7A1, ALG1, ALG12, ALG3, ALK, ALKBH7, ALS2CL, AMBP, AMBRA1, AMER1, AMMECR1L, AMOTL2, AMPH, AMY2A, AMY2B, AMZ2, ANK3, ANKFN1, ANKH, ANKHD1, ANKHD1-EIF4EBP3, ANKIB1, ANKRD12, ANKRD17, ANKRD26, ANKRD28, ANKRD34A, ANKRD62, ANKS1B, ANO5, ANP32B, ANXA13, ANXA7, AOAH, AOPEP, AOX1, AP1G1, AP3B1, APC, API5, APLP2, APOB, APOBEC3F, APPL2, AQR, ARAF, ARAP3, ARCN1, ARFGEF1, ARHGAP15, ARHGAP21, ARHGAP22, ARHGAP25, ARHGAP26, ARHGAP27, ARHGAP31, ARHGAP45, ARHGEF10, ARHGEF19, ARHGEF26, ARHGEF28, ARHGEF37, ARHGEF40, ARHGEF7, ARID2, ARID4B, ARL4D, ARMC12, ARMH4, ARSB, ARSF, ASB5, ASH1L, ASNSD1, ASPG, ASPH, ASPM, ASTN2, ASXL2, ASXL3, ASZ1, ATAD2, ATAD2B, ATAD3C, ATAD5, ATG14, ATIC, ATM, ATOSA, ATOSB, ATP10A, ATP11B, ATP13A2, ATP13A3, ATP2A3, ATP2C1, ATP2C2, ATP4A, ATP6V0A1, ATP6V0A2, ATP6V0B, ATP6V0D2, ATP6V1C2, ATP6V1D, ATP8A1, ATP8B1, ATP8B4, ATR, ATRN, ATRX, ATXN2, ATXN7, AVIL, AXDND1, AZIN2, B3GALNT1, B3GALNT2, B3GAT3, B4GALNT3, B4GALT2, B4GALT6, BACC1, BAG5, BAG6, BANK1, BAZ1A, BAZ1B, BAZ2B, BBS2, BCAR1, BCAS1, BCAT1, BCL11A, BCOR, BCORL1, BCR, BDP1, BEND3, BEST4, BICC1, BIRC6, BIVM, BIVM-ERCC5, BLOC1S2, BLOC1S6, BLTP1, BLTP3B, BLVRB, BLZF1, BMAL1, BMP2K, BMPER, BMPR1B, BOLA1, BOP1, BPIFA1, BPIFA3, BPTF, BRAT1, BRCA2, BRD2, BRINP1, BRINP2, BRMS1L, BROX, BRPF1, BRPF3, BSDC1, BSG, BSN, BTAF1, BTBD3, BUD13, C15orf40, C16orf90, C19orf47, C19orf73, C1RL, C1orf54, C1orf94, C2CD2, C2CD3, C2CD5, C6orf62, C7, C8A, C8orf44-SGK3, C9orf152, CA13, CAB39L, CABIN1, CABYR, CACNA1A, CACNA1E, CACNA1S, CACNA2D1, CACTIN, CADPS2, CALB2, CALCR, CALM3, CALR3, CAMK4, CAMKV, CAMTA2, CANT1, CAPN13, CAPN15, CAPRIN1, CAPS2, CAPZA1, CARD10, CARM1, CARMIL1, CARS1, CASP10, CAT, CATSPERD, CATSPERT, CBARP, CBFB, CBLN4, CBX2, CCAR1, CCDC138, CCDC14, CCDC15, CCDC150, CCDC169, CCDC169-SOHLH2, CCDC174, CCDC18, CCDC181, CCDC190, CCDC32, CCDC38, CCDC40, CCDC57, CCDC74B, CCDC88B, CCDC88C, CCER1, CCL11, CCL19, CCL3L1, CCL3L3, CCN1, CCNC, CCNL2, CCNY, CCR6, CCRL2, CCT2, CCT4, CCT8, CD101, CD109, CD1E, CD276, CD37, CD55, CD86, CD99L2, CDC23, CDC40, CDC42BPA, CDC42BPB, CDC6, CDC73, CDH13, CDH23, CDH24, CDH5, CDHR1, CDHR4, CDK2AP1, CDK5, CDKAL1, CDKL3, CDKL5, CDT1, CEACAM16, CEACAM19, CEBPG, CELSR1, CENPF, CENPU, CEP112, CEP120, CEP170, CEP192, CEP290, CEP295, CEP350, CEP43, CEP44, CEP63, CEP70, CEP78, CEP83, CEP85L, CEP89, CEP95, CEP97, CEPT1, CES4A, CFAP161, CFAP20DC, CFAP251, CFAP44, CFAP54, CFAP61, CFAP70, CFAP74, CFAP91, CFH, CFHR1, CGN, CHD1, CHD5, CHD7, CHEK2, CHL1, CHM, CHN1, CHPF2, CHST2, CHST6, CHSY1, CHSY3, CHTF18, CIAO2A, CIB2, CIDEA, CILP2, CIMAP1D, CIMAP3, CIMIP2A, CIROZ, CIT, CKMT2, CLASP1, CLASP2, CLCA2, CLCN1, CLCN4, CLCN6, CLDN20, CLEC12A, CLEC16A, CLEC4G, CLEC6A, CLIC3, CLN5, CLNK, CLRN1, CLUH, CLYBL, CMBL, CMSS1, CMTM2, CNDP2, CNGA1, CNGA2, CNGB1, CNGB3, CNKSR2, CNN2, CNOT6, CNOT7, CNTD1, CNTN1, CNTNAP1, CNTNAP3B, CNTNAP4, CNTRL, COA1, COL11A2, COL13A1, COL14A1, COL16A1, COL1A1, COL24A1, COL3A1, COL4A2, COL4A3, COL4A4, COL4A6, COL5A1, COL5A3, COL6A3, COL6A6, COL7A1, COL9A2, COMMD7, COPG1, COPS4, COQ5, CORO7, CORO7-PAM16, CPAP, CPB2, CPD, CPEB4, CPLANE1, CPNE1, CPNE5, CPOX, CPS1, CPSF2, CPT1C, CR1, CR2, CREB3L3, CREBBP, CREBRF, CREM, CRIM1, CRLF3, CRMP1, CRNKL1, CROT, CRTC2, CRTC3, CRYGD, CSE1L, CSF3R, CSMD1, CSMD3, CSPG4, CSPP1, CST6, CSTPP1, CTCFL, CTH, CTIF, CTNND2, CTR9, CTTNBP2, CUL7, CWC15, CWF19L1, CXCL12, CXCL9, CXXC5, CXorf58, CYB5R4, CYFIP1, CYLD, CYP26A1, CYP2D6, CYP3A5, CYP3A7, CYP3A7-CYP3A51P, CYP7B1, CYSRT1, D2HGDH, DAG1, DBF4B, DBT, DCAF8, DCP1A, DCT, DCTN4, DCUN1D4, DCX, DDAH1, DDOST, DDX10, DDX24, DDX5, DDX54, DDX60, DENND1A, DENND1C, DENND2C, DEPDC1, DERA, DERL1, DGAT2, DGCR8, DGKH, DHODH, DHRS7, DHRS7B, DHRS7C, DHTKD1, DHX57, DHX58, DHX8, DIP2B, DIP2C, DISP2, DISP3, DLAT, DLG1, DLL3, DMAC2L, DMD, DMRT2, DMTN, DMXL1, DMXL2, DNAAF1, DNAAF5, DNAAF9, DNAH10, DNAH11, DNAH14, DNAH17, DNAH2, DNAH3, DNAH5, DNAH7, DNAH8, DNAH9, DNAI1, DNAJA1, DNAJB13, DNAJC13, DNAJC14, DNAJC16, DNAJC18, DNAJC24, DNASE1L1, DNASE2B, DNM2, DNMBP, DOCK1, DOCK7, DOCK8, DOK3, DOP1B, DPH7, DPP10, DPP3, DPP6, DPY19L4, DPYD, DQX1, DRC3, DRC9, DSC1, DSC2, DSCAML1, DSG1, DSG2, DSP, DST, DSTYK, DTL, DUOX2, DUSP19, DUSP21, DUSP28, DVL1, DYDC1, DYDC2, DYNC1H1, DYNC1LI2, DYNC2H1, DYRK4, DZIP3, E2F4, EBF1, EBI3, ECE1, ECPAS, ECT2L, EDC3, EDEM3, EDNRA, EEF1AKMT1, EEF1D, EFCAB12, EFHB, EFNA5, EFS, EFTUD2, EGFR, EGR1, EGR3, EHD1, EHMT2, EIF2AK1, EIF2AK2, EIF2AK3, EIF2B3, EIF3A, EIF3M, EIF4A3, EIF4EBP2, EIF4G1, EIF6, ELAC2, ELF3, ELMOD3, ELN, ELP1, ELP2, ELP5, EMC7, EMC9, EME1, EME2, EMILIN2, EML5, EMSY, ENAH, ENPEP, EP400, EPAS1, EPB41L4B, EPCAM, EPHA10, EPHA8, EPHB1, EPHB6, EPN2, EPRS1, EPS8L3, EPX, ERBB2, ERCC6, ERGIC2, ERI1, ERICH3, ERICH6, ERN1, ERO1B, ERP44, ESPL1, ESRRG, ESX1, ETNK2, ETV2, EVC2, EVI5, EXD3, EXOC4, EXOSC10, EXOSC2, EYS, EZH2, F11, F3, F9, FABP7, FAH, FAM124B, FAM13B, FAM151B, FAM161A, FAM161B, FAM170B, FAM186A, FAM221A, FAM221B, FAM50B, FANCG, FANCI, FANCM, FAP, FARP1, FARP2, FASN, FAT1, FAT3, FBN1, FBN2, FBN3, FBRSL1, FBXL12, FBXO16, FBXO34, FBXO6, FBXO9, FBXW10, FBXW9, FCGR2A, FCGRT, FCHO2, FCHSD2, FCRL3, FEN1, FER, FERMT2, FGD1, FGD3, FGF8, FGFR3, FGR, FHIP2B, FIG4, FIGN, FIGNL1, FKTN, FLG2, FLNB, FLNC, FLOT2, FLRT1, FMN1, FMN2, FMOD, FMR1, FN1, FNDC3A, FNDC3B, FNIP1, FOLH1, FOS, FOSL2, FOXJ2, FOXK1, FOXK2, FOXL2, FOXN1, FOXP2, FPGT-TNNI3K, FRA10AC1, FRAS1, FREM1, FREM2, FREM3, FRMD3, FRMD7, FRMPD1, FRMPD2, FRY, FRYL, FSD1, FSD1L, FSIP1, FSTL3, FSTL4, FTSJ3, FUBP3, FUT8, FXR1, FXR2, FYB1, FZD6, GABRA5, GABRD, GALC, GALK2, GALM, GALNT10, GALNT11, GALNT13, GALNT8, GALNTL5, GAPVD1, GAREM2, GARIN5B, GARNL3, GATA1, GATB, GBF1, GBP6, GBX1, GCA, GCN1, GDA, GDAP1, GDF10, GDI1, GDPD3, GEMIN4, GFM1, GFRA2, GFRAL, GGCX, GGNBP2, GGT7, GHDC, GIN1, GINS1, GIPC3, GJA1, GKAP1, GLI3, GLI4, GLIPR1L1, GLYCTK, GMEB2, GNAO1, GNB1, GNL3L, GNLY, GOLGA3, GOLGA6B, GOLGA8H, GOLGB1, GORASP2, GOT1L1, GPAA1, GPATCH1, GPATCH4, GPC3, GPC5, GPC6, GPI, GPM6A, GPR162, GPR35, GPR39, GPR61, GPRIN3, GPS1, GRB14, GREB1, GRHL1, GRIA4, GRID1, GRID2, GRIN1, GRIN2C, GRIN2D, GRK2, GRM4, GRM8, GSPT1, GSTCD, GTF2I, GTF3C5, GTPBP10, GUCA2B, GYPB, H2BC11, H6PD, HACE1, HACL1, HAPLN3, HAPSTR1, HAUS3, HAVCR1, HCRTR1, HDAC8, HEATR1, HEATR6, HECTD1, HELT, HELZ2, HEPACAM2, HEPHL1, HERC1, HERC2, HERC6, HGD, HGF, HGH1, HHLA1, HIF1A, HIPK4, HIVEP2, HIVEP3, HK2, HLA-F, HMCN1, HMGXB4, HNRNPA1L2, HNRNPH1, HOMER1, HOOK1, HOOK2, HORMAD1, HOXA10, HOXA5, HOXB5, HOXD1, HPGD, HPS6, HPSE, HS3ST4, HSD17B1, HSD17B12, HSD17B8, HSPA4, HSPA5, HSPH1, HYKK, IAPP, IARS2, ICAM3, IDH3A, IDO1, IFFO1, IFI44, IFI6, IFIT1B, IFNGR1, IFT57, IFT70A, IFT74, IFT80, IFT81, IGF2BP1, IGF2R, IGFBP1, IGFBP6, IGFN1, IKBKE, IKZF5, IL10RA, IL13RA2, IL16, IL17B, IL1R1, IL1RAP, IL31RA, IL37, IL5RA, IL6R, ILF3, INA, INAVA, INHBA, INPP4B, INPP5B, INSC, INSRR, INTS10, INTS14, INTS7, IPO11, IPO13, IQGAP3, IQSEC1, IRAK2, IRX1, IST1, ISY1, ISY1-RAB43, ISYNA1, ITFG2, ITGA10, ITGA2, ITGA8, ITGAE, ITGAV, ITGB4, ITIH1, ITPR2, ITSN1, IVL, IZUMO1, IZUMO4, JAK1, JAKMIP1, JAM2, JAM3, JARID2, JCAD, JCHAIN, JMJD1C, KALRN, KANSL1L, KANSL3, KAT6B, KBTBD4, KBTBD7, KCMF1, KCNAB1, KCNAB2, KCND3, KCNG1, KCNH3, KCNH7, KCNK2, KCNK3, KCNK4, KCNT2, KCNU1, KCTD19, KDM2A, KDM4A, KDM4C, KDM4E, KDM5B, KDM6B, KDM7A, KDR, KIAA0319, KIAA0586, KIAA1217, KIDINS220, KIF11, KIF13B, KIF15, KIF18B, KIF1A, KIF1B, KIF20B, KIF21A, KIF21B, KIF27, KIF3A, KIF5B, KIN, KIR2DS1, KIR2DS2, KIR2DS3, KIR2DS5, KIT, KLB, KLHDC7A, KLHL17, KLHL2, KLHL26, KLHL29, KLHL32, KLHL4, KLHL5, KLHL7, KLK1, KLK12, KLK3, KLK4, KMT2B, KMT2D, KMT2E, KMT5A, KMT5B, KNL1, KNOP1, KNSTRN, KNTC1, KPNA5, KPNA6, KREMEN1, KRT17, KRT222, KRT5, KRT76, KRTAP10-6, KRTAP3-1, KRTAP4-12, KRTAP4-2, KSR1, L2HGDH, L3MBTL4, LALBA, LAMA1, LAMA2, LAMA3, LAMB2, LAMB4, LAMP2, LANCL1, LAP3, LARP1, LARS1, LATS2, LBR, LCE2C, LCN12, LCNL1, LCP2, LCT, LDHAL6B, LDLR, LDLRAD2, LDLRAD4, LGALS8, LHCGR, LIG4, LIMS1, LIN28B, LIN54, LIN7A, LINGO4, LIPF, LMAN2, LMNB1, LMTK2, LONP1, LPAR2, LRBA, LRGUK, LRP12, LRP1B, LRP2, LRP3, LRP5, LRP6, LRP8, LRPPRC, LRRC19, LRRC25, LRRC36, LRRC39, LRRC49, LRRC56, LRRC58, LRRC8D, LRRFIP1, LRRFIP2, LRRK1, LRRK2, LSG1, LSM3, LTBP1, LTBP3, LTF, LUC7L3, LYN, LYPD6, LYSMD3, LYST, LZTR1, MACF1, MAD1L1, MAGEA1, MAGEA4, MAGEC2, MAGEC3, MAGEL2, MAGI1, MALRD1, MAML3, MAN2A1, MAN2A2, MANSC4, MAP2K3, MAP2K5, MAP3K19, MAP4K1, MAP4K4, MAPK14, MAPT, MARCKSL1, MARK1, MARK2, MASP2, MAST2, MAST3, MAST4, MATN3, MATN4, MAZ, MBD5, MBIP, MBNL1, MCCC2, MCF2L, MCM4, MCPH1, MCTP1, MCUB, MDGA1, MDM4, MECOM, MED13, MED23, MEF2A, MELTF, METTL1, METTL21A, METTL25, METTL6, MFN2, MIA2, MIB1, MICALL2, MIER2, MIPOL1, MITF, MKLN1, MKNK1, MKNK2, MLF1, MLLT10, MLLT11, MLXIPL, MMP13, MMP21, MMP24, MMP28, MNDA, MOCOS, MORC1, MORC4, MPDZ, MPP4, MRGBP, MROH5, MRPL4, MRPL46, MRPS15, MRPS5, MRPS7, MS4A2, MSH3, MSH5, MSI1, MSR1, MSRA, MST1R, MSTN, MT1A, MTA1, MTBP, MTCL2, MTDH, MTHFD1L, MTMR4, MTO1, MTOR, MTPAP, MTREX, MTX2, MTX3, MUC12, MUC13, MUC16, MUC17, MUC19, MUC21, MUC3A, MUC4, MUSK, MYBL1, MYBL2, MYBPC1, MYBPC3, MYCBP2, MYH1, MYH14, MYH7B, MYH8, MYO10, MYO15A, MYO16, MYO1C, MYO1F, MYO5A, MYO5C, MYO9A, MYT1, MYT1L, N4BP2, NAA25, NAALADL1, NABP2, NACC2, NALCN, NALF1, NANOG, NAV1, NAV3, NBAS, NBEA, NBPF15, NCAPD3, NCAPG, NCBP1, NCKAP1, NCKAP5, NCOA1, NCOA2, NCOA3, NCOA4, NCOR2, NDE1, NDUFA9, NEB, NEFL, NEK10, NELFCD, NEMF, NEMP1, NEUROD2, NF1, NFASC, NFATC1, NFIL3, NFRKB, NGLY1, NHSL1, NICN1, NIF3L1, NIN, NIPBL, NIPSNAP2, NKAPL, NKX6-2, NLGN1, NLGN3, NLGN4X, NLK, NLRC4, NLRC5, NLRP12, NLRP3, NME8, NMNAT2, NMT2, NNT, NOB1, NOM1, NOP14, NOS1, NPAP1, NPBWR1, NPHS1, NPL, NPRL2, NPVF, NR0B1, NR1D1, NR3C1, NRAP, NRCAM, NREP, NRF1, NRG4, NRP2, NRXN2, NSMCE2, NT5C3A, NT5E, NTMT2, NTN3, NTN4, NUAK1, NUCB2, NUCKS1, NUDCD3, NUDT12, NUGGC, NUMB, NUP214, NUP54, NWD1, OAS3, ODAD3, ODAD4, ODF2, ODR4, OLA1, OR10AG1, OR10K1, OR2AT4, OR2D3, OR2L13, OR2L8, OR2M2, OR4A5, OR4C3, OR4F15, OR51F2, OR52I2, OR52K1, OR56A4, OR5B17, OR5B2, OR6C68, OR6F1, OR8K5, OR9K2, OSBPL3, OSBPL8, OSGIN1, OSTCP2, OTOF, OTOG, OTOP2, OVCH1, OXCT1, P2RX1, P2RX4, P2RY1, P2RY12, P2RY2, P3H2, PABPC4, PADI3, PAH, PAK1IP1, PALB2, PALM, PAM, PANK2, PANX2, PANX3, PAPPA, PAPPA2, PARD6G, PARG, PARN, PARP6, PARP8, PASK, PATL1, PAX3, PAX6, PAXBP1, PBLD, PBXIP1, PCCA, PCCB, PCDH15, PCDH20, PCDHA9, PCDHB1, PCDHB11, PCDHB13, PCDHB2, PCDHGA9, PCDHGB4, PCDHGB5, PCGF5, PCLO, PCM1, PCMTD1, PCNX2, PCNX4, PCSK6, PDE11A, PDE3A, PDE4D, PDE7B, PDE8A, PDHX, PDIA4, PDILT, PDLIM2, PDLIM5, PDP2, PDRG1, PDS5B, PDX1, PDZD8, PEDS1, PEDS1-UBE2V1, PELI1, PER2, PER3, PEX6, PEX7, PFKM, PGAP3, PGD, PGM5, PGR, PHACTR4, PHC3, PHF10, PHF12, PHF13, PHF14, PHF2, PHF20, PHF6, PHKB, PHLPP1, PHTF1, PHYKPL, PI4K2A, PI4KA, PIDD1, PIGA, PIGN, PIGO, PIGT, PIH1D1, PIK3CA, PIK3R1, PIKFYVE, PIP5K1C, PITPNM2, PITRM1, PIWIL2, PIWIL4, PKDREJ, PKHD1L1, PKN3, PKP2, PLA2G12A, PLA2G15, PLA2R1, PLAA, PLAGL2, PLCB1, PLCB2, PLCB4, PLCD3, PLCE1, PLCH2, PLEC, PLEKHA5, PLEKHM1, PLEKHO1, PLK3, PLOD1, PLPP2, PLRG1, PLS1, PLXDC2, PLXNA1, PLXNA4, PLXNB1, PLXND1, PMEL, PMS1, PNMA8B, POGLUT3, POGZ, POLD1, POLE, POLG, POLH, POLQ, POLR1B, POLR3B, POLR3D, POLR3H, POLRMT, POP1, POT1, POTEA, POTEF, POU1F1, POU3F3, PPARGC1A, PPEF2, PPFIA3, PPHLN1, PPM1K, PPP1R10, PPP1R12A, PPP1R13B, PPP1R15A, PPP1R1A, PPP1R42, PPP1R8, PPP2CB, PPP2R2B, PPP2R3C, PPP2R5A, PPP2R5B, PPP2R5D, PPP4R3A, PPP4R3B, PPP4R4, PPP6R2, PPP6R3, PPRC1, PRAMEF10, PRCC, PRDM16, PRDM4, PRDM5, PRDX1, PREX2, PRIM2, PRKACA, PRKAG3, PRKAR2A, PRKDC, PRKG1, PRMT3, PROS1, PROX1, PRP4K, PRPF38A, PRPF39, PRPF40A, PRPF40B, PRPH2, PRR30, PRRC2A, PRRC2B, PRRC2C, PRRG4, PRRX2, PRSS48, PRTG, PRUNE1, PRUNE2, PRX, PSD, PSIP1, PSMA8, PSMD11, PSMD4, PSME3, PTBP2, PTBP3, PTER, PTGR1, PTGS2, PTH1R, PTH2R, PTK6, PTK7, PTPA, PTPMT1, PTPN12, PTPN2, PTPN21, PTPN22, PTPN23, PTPN7, PTPRB, PTPRC, PTPRD, PTPRE, PTPRG, PTPRM, PTPRN, PTPRN2, PTPRU, PTPRZ1, PTRHD1, PUS7, PXDNL, PXN, PYCR2, PYGO1, QSOX2, RAB19, RAB28, RAB31, RAB34, RAB37, RAB3GAP2, RABGAP1, RABL2B, RACK1, RAD17, RAD21, RAD23B, RAD50, RAI1, RAI14, RALY, RANBP17, RANBP6, RAP1B, RASA3, RASAL2, RASD2, RASGEF1B, RASGRF2, RASSF4, RBAK, RBAK-RBAKDN, RBBP5, RBBP8NL, RBL2, RBM11, RBM12, RBM18, RBM20, RBM25, RBM27, RBM33, RBMX, RBPMS, RC3H1, RCC1, RCOR1, RCVRN, REEP4, RELCH, RELN, RERE, RESF1, RETSAT, RFC4, RGP1, RGS1, RGS13, RGS4, RGS7, RGSL1, RHOA, RHOT1, RHPN1, RICTOR, RIGI, RIMS1, RIMS2, RIN3, RITA1, RLIG1, RMC1, RMND5B, RNASEK, RNF103, RNF103-CHMP3, RNF123, RNF145, RNF157, RNF167, RNF17, RNF213, RNF220, RNF32, RNF38, RNPEP, ROBO1, ROBO3, ROCK1, ROCK2, ROR2, RORB, ROS1, RP1, RP1L1, RPAP1, RPAP3, RPE65, RPGRIP1, RPL13A, RPL19, RPL21, RPL23, RPL26, RPL31, RPL4, RPP30, RPRD1A, RPS11, RPS14, RPS24, RPS6KA3, RPS6KB1, RPS6KC1, RRAD, RRAS, RRN3, RS1, RSPO2, RSRC2, RTN3, RTN4, RTN4RL2, RTTN, RUNDC3B, RUSC2, RXFP2, RXFP4, RXRA, RYK, RYR1, RYR2, SAAL1, SAMD4A, SAMD8, SAMD9, SAP30, SARDH, SART1, SATB2, SBNO1, SCAMP1, SCAMP3, SCAND3, SCAPER, SCARB2, SCARF1, SCEL, SCFD1, SCLT1, SCN1A, SCN2A, SCN3A, SCN8A, SCP2, SCRN3, SDC4, SDCCAG8, SDR16C5, SDSL, SEC13, SEC23IP, SEC31A, SEC31B, SEL1L2, SELE, SELENOO, SEMA3A, SEMA3C, SEMA3D, SEMA3G, SEMA4G, SENP2, SENP8, SEPSECS, SERBP1, SERPINB1, SERPINB5, SERPINE1, SERPINE2, SERPINH1, SERTAD4, SETD1A, SETD2, SETD4, SETD5, SEZ6, SEZ6L, SEZ6L2, SF3B2, SFMBT1, SFRP4, SFSWAP, SGK3, SH2B3, SH2D3A, SH2D4A, SH3GL2, SH3RF1, SH3TC1, SH3TC2, SHANK3, SHCBP1L, SHOC1, SHROOM1, SHROOM2, SHROOM3, SHROOM4, SHTN1, SI, SIDT2, SIN3B, SIT1, SKAP1, SLC12A4, SLC12A8, SLC16A9, SLC17A3, SLC18A3, SLC18B1, SLC1A2, SLC22A10, SLC22A11, SLC23A3, SLC24A1, SLC25A13, SLC25A21, SLC25A22, SLC25A33, SLC25A45, SLC26A6, SLC26A8, SLC26A9, SLC28A1, SLC29A2, SLC2A6, SLC33A2, SLC35B1, SLC38A10, SLC38A12, SLC38A2, SLC38A9, SLC39A5, SLC41A3, SLC44A2, SLC44A3, SLC4A10, SLC4A4, SLC4A7, SLC4A8, SLC52A1, SLC52A2, SLC52A3, SLC5A7, SLC5A9, SLC60A1, SLC60A2, SLC66A1, SLC6A12, SLC6A14, SLC6A9, SLCO6A1, SLF1, SLF2, SLIT3, SLK, SLMAP, SMARCA5, SMARCC1, SMC5, SMG1, SMG5, SMOC2, SMTN, SMTNL1, SNCAIP, SNIP1, SNRPC, SNTG1, SNTG2, SNX13, SNX25, SNX29, SOAT2, SON, SORCS1, SORCS3, SORL1, SOS1, SOS2, SOX13, SOX21, SOX5, SOX6, SOX7, SP140L, SPAG16, SPAG8, SPAG9, SPATA16, SPATA20, SPATA25, SPATA7, SPDL1, SPECC1, SPEF2, SPEG, SPG11, SPICE1, SPIDR, SPINT3, SPOCD1, SPOCK2, SPOCK3, SPRED3, SPRY1, SPSB3, SPTA1, SPTAN1, SPTB, SPTBN5, SQLE, SRCAP, SREBF1, SRFBP1, SRGAP2, SRP54, SRPX, SRRM2, SRSF11, SSC5D, SSTR4, SSU72, ST6GALNAC5, ST8SIA1, ST8SIA2, STAB1, STAG1, STARD3, STAT2, STATH, STC2, STIM1, STING1, STON1, STON1-GTF2A1L, STRADB, STRIP1, STT3A, STT3B, STX4, STXBP4, SUCO, SUDS3, SULT1A2, SUMF1, SUPT7L, SUSD2, SUZ12, SYBU, SYCN, SYCP2, SYNC, SYNE1, SYNE2, SYNE3, SYNPO2, SYNPO2L, SYNPR, SYNRG, SYS1, SYT13, SYT6, SYT9, SYTL2, TAB2, TACC2, TACC3, TAF15, TAF1B, TAF3, TAF4, TAF6, TAGLN, TANC1, TAOK1, TAP2, TARBP1, TAS1R1, TAS2R20, TAS2R31, TAS2R45, TASOR2, TBATA, TBC1D10B, TBC1D2, TBC1D22A, TBC1D23, TBC1D25, TBC1D26, TBC1D5, TBC1D8, TBC1D9, TBC1D9B, TBCK, TBK1, TCAIM, TCF25, TCF4, TCF7L2, TCHH, TCHHL1, TCP11L1, TDRD5, TDRD9, TEAD1, TEAD2, TELO2, TENM3, TENM4, TESK2, TEX14, TEX15, TFB1M, TGFBR1, TGFBR3, TGM1, TGM6, THADA, THEMIS2, THNSL2, THRAP3, THSD1, THSD7A, TIAM2, TIE1, TIGD5, TIMM17A, TIMM23, TIMP2, TIPARP, TIPE3, TJP3, TKT, TLCD1, TLDC2, TLE4, TLL1, TLL2, TLN2, TM6SF2, TM7SF3, TM9SF2, TMC1, TMC7, TMED8, TMEM106A, TMEM117, TMEM131, TMEM132D, TMEM132E, TMEM138, TMEM150A, TMEM156, TMEM161B, TMEM163, TMEM204, TMEM245, TMEM26, TMEM39B, TMEM53, TMEM63A, TMEM64, TMPPE, TMPRSS11F, TMPRSS7, TMTC2, TMX3, TNFAIP3, TNFAIP6, TNFRSF13B, TNFRSF19, TNFRSF4, TNFSF18, TNFSF8, TNKS2, TNNI3K, TOGARAM1, TOGARAM2, TOP1, TOP2A, TOPAZ1, TOPBP1, TOR1AIP1, TOR1B, TPD52L1, TPH1, TPP2, TPR, TRAPPC11, TRAPPC8, TRIM2, TRIM21, TRIM24, TRIM33, TRIM36, TRIM37, TRIM46, TRIM51, TRIM55, TRIM66, TRIM9, TRIO, TRIOBP, TRMO, TRPM2, TRPM7, TRRAP, TSHR, TSHZ2, TSHZ3, TSPAN3, TSPEAR, TSR3, TTBK2, TTC1, TTC19, TTC21A, TTC27, TTC3, TTC8, TTF1, TTK, TTN, TUBB3, TUBB4B, TUBE1, TUBGCP5, TUT4, TVP23C, TVP23C-CDRT4, TXLNG, TXNDC11, TXNDC12, TXNDC15, TXNRD2, TYK2, TYW1, TYW1B, U2SURP, UACA, UBE2D1, UBE2E1, UBE2O, UBE2Q2, UBE2V1, UBR3, UBR5, UBR7, UBXN8, UFSP2, UGT2B17, UHRF2, UIMC1, ULK3, UMOD, UMPS, UNC13C, UNC13D, UNC45B, UNC79, UNC80, UNK, UPF3A, URB1, URB2, UROD, USF3, USH1G, USH2A, USHBP1, USP14, USP19, USP2, USP20, USP22, USP24, USP25, USP27X, USP28, USP32, USP34, USP37, USP38, USP40, USP47, USP7, UTP20, UTRN, VAMP8, VARS2, VAV2, VBP1, VCL, VILL, VKORC1L1, VMO1, VMP1, VN1R2, VNN1, VPS13A, VPS13B, VPS13C, VPS13D, VPS18, VPS33A, VPS37D, VPS41, VPS4B, VSIG10L, VTA1, VWA3A, VWF, WARS1, WDFY3, WDFY4, WDR11, WDR18, WDR25, WDR36, WDR38, WDR49, WDR7, WDR70, WDR72, WDR75, WDR77, WEE1, WIPI1, WNK1, WNK2, WNT2, WRNIP1, WTAP, WWC3, WWP2, XPO1, XPO4, XPO6, XPOT, XRN1, XYLT2, YEATS2, YIF1A, YME1L1, YTHDC2, YTHDF1, ZACN, ZBTB35, ZBTB43, ZC3H12B, ZC3H18, ZCWPW1, ZDHHC13, ZDHHC21, ZFC3H1, ZFHX4, ZFP14, ZFP91, ZFYVE1, ZFYVE9, ZG16, ZGRF1, ZIM3, ZKSCAN1, ZKSCAN5, ZMAT1, ZMIZ1, ZMYM4, ZMYND11, ZMYND8, ZNF100, ZNF107, ZNF169, ZNF205, ZNF208, ZNF219, ZNF251, ZNF253, ZNF256, ZNF264, ZNF267, ZNF274, ZNF280D, ZNF282, ZNF283, ZNF316, ZNF317, ZNF34, ZNF358, ZNF384, ZNF385C, ZNF398, ZNF420, ZNF425, ZNF468, ZNF496, ZNF516, ZNF518A, ZNF534, ZNF552, ZNF606, ZNF608, ZNF623, ZNF626, ZNF629, ZNF646, ZNF681, ZNF682, ZNF684, ZNF69, ZNF728, ZNF772, ZNF804A, ZNF831, ZNF839, ZNF841, ZNF98, ZP2, ZP4, ZRANB3, ZSCAN32, ZSWIM8, ZYG11B
Column: 41467_2022_29655_MOESM5_ESM.xlsx-G-R3-Unnamed_45
Caption: of AKT1 results in a more dramatic reversion of resistance in M-R cells (Fig. **3**)  Supplementary Dataset 3

Paper: PMC9019088 (part 13 of 14)
